Paper: PMC9389883 (part 2 of 2)
Source: Rummagene, which extracts columns of genes from supplementary tables. Genes are given as human symbols even where the study used another organism, and not in the table's order.

Column: Table3.XLSX-Targets_of_PLGC_PPI-node1
Caption: Click here for additional data file
Genes (442): GDF5 MUC5AC SULT2A1 ID4 SLC7A9 ACTL8 FABP1 EGR4 GAST CCNE1 CEACAM6 CSTA KCNE2 SNRPN PPP1R3C SORT1 ASS1 NXF3 ORM1 SOX2 PDIA2 S100A8 KLK10 BEX1 MEP1B FXYD4 KCNJ15 PDE1B KLK6 GKN2 P3H2 ADHFE1 LYPD2 FLVCR2 THOC1 DMBT1 TFF3 SMARCA2 KRT14 CDK14 KRT7 POU5F1 PWWP3B FKBP4 KRT23 CNTNAP2 DHRS9 DNAJB1 CLDN7 GHRL A1CF IQGAP1 TIMP1 FCGRT DACH1 GREM2 HOXA10 GP2 FPR1 CCL15 DEFA6 GCG SMARCC2 SMC3 BCL9 ADORA2B LEF1 SLC16A2 CHIA MSMB ESRRG RBP2 CLIC6 LRRC17 PLCXD3 CRABP2 PABPC1L2B HOXB5 CAPN9 SERPINA4 PLG CCND1 CDKN2C ANXA13 PCSK1 APOH FOSL1 HOXA9 KLK8 GUCA2A NPHS2 ANXA2 APOC3 CITED1 MUC20 GH1 KLHDC8A GALR2 ITLN1 AR GKN1 KLHL23 FOXA1 APC GC CGNL1 KREMEN1 SI FNDC5 EFEMP1 AGMAT CDH1 CDK6 AHSA1 ASL CKMT2 MUC13 CXCL17 ERBB2 CD2AP FOLR1 MDFI REC8 CHI3L1 FGG EFNB2 TFPI2 TNNC1 ETV4 ACADL AQP4 ADRB2 TNNC2 LIPF HRG CLDN2 CXCL2 LRP5 CWH43 ISX GNMT F12 BEX2 CDC6 LYPD6B CAPN13 HDC DUOX2 HNRNPU FBXL13 ALB CKM CST1 SYT4 LCN2 CA9 SLC5A1 ANXA9 EGFR ONECUT2 KRT16 TNFRSF12A IRX2 HOXB13 GPER1 CARNS1 NKX6-2 MEX3A CPE GHR SIPA1L2 CDH16 SAA1 ATP13A4 RARRES1 CDA SMARCC1 CDH2 MOGAT2 ACE2 DRD5 NEUROD2 KRT17 EPHB2 FOSL2 SLC3A1 GALNT8 RB1 ALDOB GAL S100A9 STAT3 FABP2 EGFL6 MUC17 CHGB SLC17A4 AXIN1 EFNA5 OSM HOXA11 CD55 CEACAM3 GRIA4 SKP2 APOBEC2 B3GAT1 SVOP TBL1X CDK2 C17orf78 NAT2 CCR6 APOB PLAT STUB1 FOSB CREBBP FZD8 NEUROD1 CHAD PTPN13 CCND2 PI3 CLDN4 CCNA1 LRP6 CDK4 ALPI B3GNT6 MLN CNDP1 PELP1 HP REG4 F2 MAP7D2 CDX2 ETNPPL KLK7 ASCL2 MMP7 FGFBP1 CTTNBP2 FOXD1 APOA4 GDF15 CEACAM7 CCNA2 CXCL5 MTTP ALDH3A1 ANPEP FGA CXCR2 ABCG5 SSTR2 C4BPA ATP2C2 DPP4 SST CFTR GAMT FGB SPINK13 REG1B HSP90AA1 NTS KIF5C KLK11 PDZK1 LEFTY1 FCGR3A CCKAR DPEP1 INSM1 CCL25 APOA1 NEU4 CDC25B GCNT3 CLDN1 P4HB S100A10 PRAP1 CHST5 RAF1 EYA2 SMARCB1 SLC5A5 EFNB1 KREMEN2 CDC37 SLC51A PPP5C SERPINB5 EDNRA G0S2 GPRC5A KCNJ16 HOXB6 NANOG CCKBR IGFALS TNNT2 FABP6 GPR155 FOLH1 ADH6 GABRG2 CXCL1 CHRDL2 PPBP SLC26A7 ABCC5 CLCNKA PF4 MSX1 B3GNT8 HKDC1 NPY SLC6A19 STK31 EP300 CDH3 TFAP2A ATP4A LIPC HENMT1 EDN3 HTR1D CBL THOC6 NGFR RPRM GPA33 CCL20 EEF1A2 C5AR1 CNTF THOC3 SBSPON KRT6B ADGRG2 SULT1E1 CLRN3 SKP1 CXCL3 HTR2B DKK1 PTF1A ATP4B BAAT RAB37 LIFR MMP3 THOC2 TDRD9 CPS1 PLA2G7 DEFA3 THBS2 KLK1 GRIN2D HSPA4L LTF JUND ORM2 CDKN1B ADH4 LCAT NPHS1 SLC60A1 DUOXA2 LY6D NOS2 MEP1A JUNB DUOX1 CLDN3 TNNI3 TP53 COL2A1 CSAG1 STAG2 NANOS3 LIPG AOC1 RHEB SERPINE1 CRYBG2 TBX3 CTNNB1 PLA2G2A BNIP3 GALNT14 KCNK2 APOE CNTN2 MAGEH1 MMP2 OLFM4 NR3C1 PTGER3 AGMO HOXC10 NPNT BTNL3 LRATD1 DNER SLC1A2 S100A12 DUOXA1 SYNPR CCNB1 HPR PPP2R3A CLDN15 CCN1 PTPRZ1 CARTPT EPHB6 FOXC1 PITX2 LRRC3 MMP12 DSG3 SMARCD3 PSAPL1 AHR CYP1A1 AQP2 SERPINA5 FUT1 HPN AQP9 PPP1R1B FOXJ1 FABP3 OSR2 CXCL8 LRP1

Column: Table3.XLSX-Targets_of_PLGC_PPI-node2
Caption: Click here for additional data file
Genes (465): GREM2 NPY RHOBTB3 ATP4B GABRG2 SERPINA5 MDFI PPP1R1B GDF5 SSTR2 KCNE2 MMP12 FPR1 LTF ADH6 C4BPA PPBP SMARCD3 FCGRT DPEP1 CGNL1 STK31 HSPA4L P2RX2 GKN2 SMARCB1 OVOL1 ATP4A FKBP4 TFF3 NOS2 RBPMS2 PCK1 KIF5C STAG2 SOSTDC1 KCNIP3 SKP1 INSM1 TRIM15 GDF15 KRT14 CDK2 CLDN3 GSTA3 PLG SERPINA4 ORM2 KLHL23 FOSL2 DNAJB1 ZNF488 SULT2A1 KCNK2 CARNS1 PI3 FOXA1 DUOXA1 OSR2 S100A9 PLA2G7 MEP1A NKX6-2 TRIM29 VSIG1 TIMP1 ZNF385B MARVELD3 FGA CPS1 SST PHYHD1 SERPIND1 SKP2 HRG P3H2 ANXA2 DUOX1 GAMT SOX21 NAT2 CXCL2 P4HB SVOP MEX3A REG4 TNNC2 SLC18A1 EDN3 CAPN9 CCKAR EFNB2 NANOS3 KCNE4 UGT2B7 CDH1 AQP2 UPK1B HTR2B CDKN1B ASS1 LYPD6B GALNT14 BAAT LEF1 SOX2 WASF3 LYPD2 APOA1 SMC3 S100A10 CDC25B TUBAL3 MSX1 GAST LCN2 CXCL17 EPHB2 FABP1 HOXA11 SLC5A1 BNIP3 CDX2 KLK8 KLK1 ADHFE1 SNRPN NIM1K GRIA4 MUC17 PLAT CLIC6 CLDN7 REG1B GALR2 ERBB2 NPHS1 PLA2G2A TMEM37 AQP9 CCNE1 KRT80 HPR C5AR1 VIL1 TFAP2A HOXA9 CCNB1 LGALS7 SLC3A1 TNFSF9 SAA1 FCGR3A MTTP AR LIFR CREBBP CFTR TNFRSF11B AXIN1 TIMP4 TEX11 KRT17 SUCNR1 PPP2R3A HPN CD2AP G0S2 LRP8 OSM CXCL8 TFPI2 EVL DUOXA2 SCNN1B CDH16 SEMG1 CCND2 KLK7 HOXB13 CCKBR TM4SF4 CYP1A1 TCN1 SORT1 TNFRSF12A ALDH3A1 EDNRA APOH CCN1 SLC51A MEP1B RGS1 GPA33 CHST5 PPP1R3C SYNPR SLC27A2 LIPC PTPN13 S100A12 ETNPPL CDH3 RAF1 BEX2 TBX3 RB1 KRT6B ETV4 TNFSF12 CA9 PGC REG3G SMARCC1 SLC16A2 TMCO5A HOXC10 JUND SLC1A2 CDC37 NEU4 STK32B CKMT2 HOXB6 EGFR HOXA10 ANXA13 POU5F1 HOMER2 LY6D GUCA2A OTOP3 FUT1 FABP3 PYDC1 CLTRN FOXJ1 EP300 CHRNA5 UNC93A APOBEC2 GALNT8 CDKN2C CHI3L1 DUOX2 GC APOB SLC26A7 LIPF CDC6 TSC2 SLC6A19 BCL9 OTC SYT4 APOE PCSK1 TP53 CA1 THOC6 DKK1 S100A8 NPHS2 CLDN1 PDIA2 F2 SPINK13 LRRC17 SI OLFM4 FAR2 FABP2 CNDP1 THOC2 HKDC1 LRP5 SCGB2A1 CCN6 MMP7 PALM3 KRT16 SERPINB5 FOSL1 CSTA MUC20 SLC60A1 ADGRG7 SERPINE1 CCL20 KRT7 THOC7 CXCL5 CKM ST3GAL1 SMARCA2 PPP5C EEF1A2 ALB DHRS9 TDRD9 NEUROD1 DSG3 NTS DACH1 IQGAP1 PIK3C2G ALPI CDA EFEMP1 S100A3 PTPRZ1 VCL FOXD1 HDC PDZK1 HTR1D JUNB DNER EYA2 HOXA13 TRPM2 GNMT CCL25 ENPP5 ORM1 CDK4 SPINK2 NHERF1 F12 NEUROD2 PTF1A CLDN15 CXCR2 DPP4 EPHB6 GPRC5A ANPEP APOA4 RHEB TNNI3 ID4 COLEC12 CCR6 CCNA2 NGFR KCNJ16 DEFA6 SULT1E1 CEACAM6 CHGB HSP90AA1 MLIP KCNJ15 PABPC3 LRP6 PADI2 CLCNKA CXCL1 DMBT1 KREMEN1 CHRDL2 HOXB7 CD55 CPE GCG CNTN2 GP2 CCND1 FGG PF4 MALL CLDN4 UPP1 PDILT SLC7A9 ESRRG MSMB AQP4 FZD8 GHR LRP1 CT83 THOC3 TNNT2 IGFALS FOLH1 NR3C1 RPRM KCNH6 GH1 SLC5A5 TRIM54 MAGEA12 GCNT3 AOC1 MOGAT2 GAL PELP1 THBS2 PGA3 VNN1 TBL1X MUC13 HNRNPU SLC17A4 GLDN CDK14 SLC16A7 PITX2 FOLR1 FOSB PABPC1L2B KREMEN2 PLEKHS1 APOC3 GKN1 CLDN2 CNTNAP2 NXF3 SMARCC2 STAT3 CXCL3 FOXC1 LEFTY1 FGB TINAG GRIN2D ZNF415 EFNB1 MLN NANOG ITLN1 MICU3 GPER1 LIPG MMP3 CEACAM7 CDH2 MRGPRX3 SLC30A10 RBP2 TMPRSS15 NMUR2 FABP6 TMEM184A TCEAL2 CDK6 PTGER3 GHRL COL2A1 RDH12 CNTF RARRES1 LCAT ASL MMP2 MUC5AC ITLN2 PLIN5 STUB1 CTNNB1 KLK6 CTTNBP2 HP ANXA9

Column: Table3.XLSX-Intersection_Targets-Targets_of_MPX
Caption: Click here for additional data file
Genes (725): ROCK1 BMPR1A XPO1 CA7 HRH2 HRH3 GRM5 LRP1 SLC16A1 AKR1C2 CDC7 GCGR KCNH2 CLK3 PDE5A MGAM MTNR1B AKR1C3 CLK1 ALOX5 SLC5A1 MMP9 PKN1 TGFBR2 SLC10A2 CD79A ADH1A TTR IL6 TOPBP1 NOX4 F3 ORC6 GCK PAM AHR DAGLA PFKFB3 PIK3CB BMPR2 GPBAR1 F13A1 ESR1 ADAM17 GRK6 NQO2 RPL19 TRAF2 SLC28A3 HDAC10 EGLN3 MPI PTK2B CTSC CSF1R NR1H4 MCHR1 TLR9 DRD4 ABL1 MMP12 TBXA2R TGFB3 PDE4C PPARD PON1 ADRA1A CA5A PIK3R2 CXCR2 EFNB2 PDE2A ARG1 PDE1A CDH1 MMP1 OPRD1 KCNN2 HSP90AA1 HTR2B FLT3 EPHB2 ADORA3 MPG NDC80 ICAM1 AKR1B10 CHRNB4 PDE10A PTGFR NFE2L2 CAMK2B BMP1 CCNC PTGDR2 KDM5C AKR1C4 CNR1 GRM2 KCNA3 ADRA2B GUSB ABCG2 ACHE MAP2K1 RPS6KA5 TGFBR1 PRKDC TTL TYR PDE7A RPS12 BRD1 AMY1A CDK4 HDAC2 TACR3 CA5B MMP2 RBBP9 MMP8 ALPG SERPINA6 SREBF2 SRD5A2 ICAM3 ADRA2C TNKS DHCR7 SORT1 LIMK1 TYK2 ADRB2 HDAC5 CHRNA4 PTPN11 DHODH ELANE SRC FABP5 CYP11B1 KCNA5 ERN1 TRPC6 MAPKAPK2 CYP2C19 KMO CBFB CCNA1 AHSA1 PREP IGFBP3 TBL1X RBX1 CYP3A4 MAPK3 MCM5 DYRK1B GABRA2 GRM4 FAAH ALDH3A1 KLK1 CTSB DRD1 EREG HTR1D NR1H3 RPS6KA3 ADRA2A KIF23 HSD17B14 MAPK8 PTPRF HTR1B RAC1 BRD2 CALM1 PLA2G5 PKM RORC CDK5R1 CES2 BCAT2 DRD5 VDR CA3 NAAA TOP2A CFTR FGFR1 CDK6 SCN9A IKBKB CDK9 EDNRA TH CCNT1 KAT7 GLO1 KITLG PTPRS EED ALDH2 EGLN1 WASL PARP1 TUBB3 AR RPL35 CHRM1 LRRK2 CXCR1 MTNR1A GRIK2 ADORA2A ALOX12 MKNK1 CYP11B2 CACNA2D2 FYN FABP2 ROCK2 FCGRT HTR6 NCAPG ESR2 PDCD4 JAK1 MCL1 FABP3 NPC1L1 KDM4E PLA2G2E ERBB2 SLC6A2 CYP19A1 KRAS PDE4D HSD17B3 TGM2 HTR2A G6PD HGF SORL1 MST1R GABRA3 EP300 PTAFR STUB1 PPIA ALOX5AP HTR2C KDM3A NAE1 IL2 RPS6KA1 MBD2 SERPINE1 PTPN6 PLK1 SQLE ABCC1 GRK2 FABP4 PGF BLNK SHBG KCNN3 PSEN2 SIRT2 SLC5A2 STS SYK PRF1 HSD11B2 CDC42 MMP3 PLAT RXRA CHRM3 LCK ALPL GRK3 HTR1A SLC6A3 TDO2 UBE2M DHFR PTPRCAP HMGCR TNKS2 ITGAV CA6 CREBBP CA1 PIK3CG PDGFRA LDHA CACNA2D1 ADORA2B PDE4A KAT2B XBP1 NEDD8 INSR QPCT PLAA TRPA1 FADS1 POLB CDK1 KDM5A PTPN1 FFAR1 HDAC8 CEBPE RORA HDAC9 SLC22A6 HDAC4 TAS1R3 DERL1 ADAM10 CDC25C CYP2C9 IDO1 KEAP1 KDR NEK2 CFD UBA2 DNM1 PRKCH DUSP3 CLK2 CTSL HSD11B1 GRIA1 SLC29A1 HSP90AB1 PTGER4 CCNB3 HSD17B1 HSD17B2 PPARG TAS2R31 CETP MAOA MET APEX1 EPHB4 HBEGF CCND2 GABRA5 FEN1 PDE3A ABCB1 EGFR BACE1 HPGD NTRK2 TRPM8 CDC37 PRKACA PDE3B GSK3A SLC1A3 CCNB1 BTK ESRRB ADRB3 ECE1 DLGAP5 PIK3CD SLC18A2 MAPK14 NFKB1 TDP2 MMP7 DGAT1 MAPK8IP1 CYP2D6 EPOR PDPK1 LDHB P2RX7 SRD5A1 AURKB XDH PRKCZ HDAC3 IL2RB CA13 PAK4 CHRM2 RASGRP3 BMP4 CHRNA7 RTN4R BRD4 CBR1 FGF23 CTSK KCNN1 CASP3 CYP1B1 PTGER2 DRD2 APP NEK1 CHEK2 MCM4 KIF11 LGALS1 OPRM1 APC CDC6 MALT1 RBBP4 TLR4 TSPO CHRNB1 ADCY5 HTR5A CA14 NTRK1 TYMS FAP CYP1A1 DAPK1 HMOX1 KLK2 LAP3 CDC25A PTGER1 H4C6 MIF PPP5C LIPE BCL2 BCHE CCR1 HCRTR1 DPP4 NR4A1 PLAU MYOD1 NCOR2 DCTPP1 SCD THRB FOLH1 PLK3 BAZ2A DYRK1A DRD3 AGPAT2 BCL2L1 MGLL KDM2A SELE SLC5A4 RELB ADRA1B RARA CA4 HNF4A METAP2 KDM4C NQO1 EPHX2 CLK4 SLC22A12 BRAF ALK RELA AXL MAPK1 GPR55 AVPR1A TNF GZMB BAZ2B TOP1 HDAC6 CSNK1G1 LYN COMT THRA CCNE2 CPA3 UGT2B7 PTGIR RARG RET CDKN1B AVPR2 LCP2 NR3C2 DUSP1 AKR1B1 CTSS ADRA1D RAF1 TPI1 ROS1 CYP1A2 CD81 MAPK10 EPHA2 RPL18A ST6GAL1 CECR2 MAP4K4 PLA2G2D GABBR1 NOS2 ESRRA IMPDH1 PYGL PIM3 PRKAB1 PDK1 FABP1 PRKCE BRD9 GRK5 PDE11A PIM2 GABRB3 KDM5B ORC3 CDK2 PTGES TERT CYP17A1 F2 PDGFRB CHEK1 TUBB1 SIRT1 SNCA CAPN1 CES1 TRPV1 FLT4 ZAP70 ATR NR3C1 IMPDH2 NR1I2 TAAR1 KDM4A CSNK2A1 CTSD AKR1C1 RIPK1 CDK8 SIGMAR1 SNAI1 RBL2 SLC47A1 VCP ADORA1 PRKCA TAB1 HDAC7 PTGER3 TRPV3 TBXAS1 SLC6A4 FPR2 FNTA IL1B FOXA1 ITGAL C1R RPS16 VTN NGFR PARP10 PLA2G1B PNMT KLB PDE4B TSC2 AOC3 ATP12A ADRB1 PGGT1B ITK BIK AKT1 SCN4A BRPF1 CA2 PLCG1 FNTB ACVR1B DNAJB1 PIK3CA MMP25 JAK3 FUCA1 FAF2 CD4 PTPRC JAK2 GRIK1 MAPK11 WEE1 PLA2G2A CSNK1D BDKRB2 HCRTR2 MDM2 IL10RA PIP4K2C TEK IGF1R BRS3 YWHAG FKBP4 VEGFA STAT6 ERCC5 SERPIND1 CYP51A1 ACVR1 ACP1 GRM1 AURKA FUT7 CASP7 PARP2 MTOR TACR2 RPS27 MPO HPGDS TTK BMPR1B NR1I3 LTB4R HAO1 MAOB NAMPT EPO TICAM1 PTK2 MMP13 PPARA RPS6KA2 NPY5R HCAR2 OPRK1 NEK6 ACVRL1 PIK3R1 PTGS1 HTR3A MAP3K8 GABRA1 ODC1 CDC25B CA9 ORC2 SNCAIP CNR2 RPS6KB1 GPR35 MYLK ALOX15 PIM1 STAT3 MARK1 TGFB1 HRG PRKCQ CD22 MSMO1 DYRK2 CD38 CHRNA3 GLUL ACLY EFNB1 HTR7 EZR PTPN2 CCNE1 PGR CA12 CHRM4 CHRM5 PEBP1 PTGS2 F10 KIT HDAC11 GAPDH TPMT NFKBIA FDFT1 SMAD7 TNFRSF1A SAE1 PARD6A PLK4 FASN SLC9A1 CCND1 PLG TIMP1 MDM4 PLK2 GSK3B BRD3 PGK1 HDAC1 APOE CHRD ALB PLA2G10

Column: Table3.XLSX-Intersection_Targets-Targets_of_PLGC
Caption: Click here for additional data file
Genes (602): FNDC5 CDC6 GABRG2 ORM2 SPINK2 CCKBR MMP3 ISX COLEC12 C5AR1 KLHL23 PADI2 GKN2 CARTPT APOE NKX6-2 PITX2 SLC1A2 CT83 MTTP LAMA2 FAR2 CNTNAP2 TRIM50 HPR CXCL17 MLN EP300 MALL MMP12 CLRN3 TMEM266 CFAP92 ASL KCNMB2 FCGR3A SUCNR1 LRRC19 MSMB PPP5C RNF186 LRATD1 CCR6 CAPN13 APOA4 GAMT CDK14 HOXC10 CA9 HP STK31 CDH3 SIPA1L2 TFF3 CDKN2C APOBEC2 SYNPR MMP7 HTR1D KCNE4 LEF1 NAT2 MYO7B PLA2G2A PIK3C2G PSAPL1 AGMAT PCK1 PAQR5 C11orf86 BTBD16 OTC SST F2 FGA PHYHD1 CAMK2N1 DPT RGL3 TINAG GPER1 MICU3 MAL CTTNBP2 SMARCA2 KCNJ15 P2RX2 BEX2 EGFL6 SAA1 CYP4F22 LRRC17 PDIA2 CXCR2 RHOBTB3 HTR2B GUCA1C PHOSPHO2-KLHL23 PPP1R3C KREMEN2 SKP1 NEUROD2 SLC51A CCDC89 MUC13 CSAG1 HENMT1 PYDC1 PALM3 MAGEA12 KLK7 PPP1R14D FABP3 MLIP AHSA1 ZNF415 CST1 TMEM37 NR3C1 FAM20A GJB5 PTPRZ1 DEFA3 ZNF488 CLDN4 TP53 CKMT2 BEND5 NGFR FZD8 CRABP2 ZNF385B ACADL FOXJ1 PLG FCGRT CDH1 HOXB13 ATP4B FABP1 MOGAT2 GP2 FABP6 CTNNB1 CNTF DPEP1 FAM110B B3GNT6 SNRPN MYRFL FLVCR2 KCNIP3 ALDOB HOXB5 CA1 EPHB6 EGR4 DNER CBS REG4 HRG EDNRA LGALS7 SCGB2A1 CDH2 S100A3 RBP2 FOLR1 CXCL2 SLC18A1 HPN PCSK1 CPA2 SCNN1B CHAD SLC17A4 KREMEN1 SLC60A1 ETV4 GAL DEFA6 CXCL3 ADRB2 PELI2 EVL RHEB ADH6 BNIP3 CLIC6 TM4SF4 GNMT DACH1 HOMER2 TBX3 LRP6 ADGRG7 NIM1K CLDN1 APOA1 CDK6 APOC3 NPY STK32B THOC1 PTPN13 LYPD2 SLC16A7 PRAC1 ALB POU5F1 METTL27 CCNE1 CNTN2 DMBT1 TNNI3 TNNT2 TCEAL2 CCNB1 SLC35F3 GHR NOS2 TSC2 RPRM S100A9 AQP4 LRP5 PI3 ANXA13 PABPC3 DMRTA1 KLHDC8A BTNL3 ID4 EYA2 APOH FGG HOXB6 LIPC GALNT8 NEU4 PELP1 SMARCD3 ENPP5 THOC7 FGFBP1 MAP7D2 LIPG DPP4 SPINK13 MUC17 GPRC5A KRT17 FPR1 TNNC2 RBPMS2 SULT1E1 SERPINE1 CDA CNDP1 MRGPRX3 G0S2 VIL1 RAF1 ESRRG AR UGT2B7 TFAP2A ATP4A IGFALS CLCNKA SMC3 ITLN2 INSM1 PWWP3B EFNA5 FGB CREBBP SLC3A1 OSM FXYD4 SORT1 FABP2 VSIG1 CPS1 MEX3A CD2AP SLC5A5 CCL25 PPP2R3A ATP13A4 AGMO SEMG1 LRRC3 SLC6A19 ADGRG2 ERBB2 ANXA9 SVOP SLC30A10 RARRES1 GRIN2D C4BPA GCNT3 KIF5C KCNJ16 THOC2 ANXA2 HNRNPU CCDC190 FUT1 REG3G REEP6 GCG CITED1 SBSPON UPK1B DNAJB1 PDILT SLC27A2 JUNB SLC7A9 CHRNA5 ONECUT2 HOXA11 CLDN15 TIMP1 SLC5A1 PDZK1 PRAP1 TMPRSS15 DHRS9 PGA3 AKAP19 CCND2 GDF5 AOC1 TRIM29 NPHS2 CXCL8 ACE2 PABPC1L2B CSTA CXCL5 KCNH6 EPHB2 JUND THOC3 KCNE2 HOXA9 VCL MUCL3 GHRL CGNL1 TMCO5A TRIM15 S100A8 HDC BAAT CDC37 SIGLEC11 SLC26A7 RDH12 CDKN1B ETNPPL CBL ACTL8 CCNA1 TNNC1 P3H2 KRT6B REG1B IRX2 ENOX1 RPS4Y2 CCKAR CKM KRT80 SHD TFPI2 THBS2 CXCL1 CWH43 OTOP3 MDFI MSX1 APOB EGFR CRYBG2 GC CEACAM3 MEP1B TNFRSF12A HOXA13 KRT14 PTF1A THOC6 GLDN KLK8 B3GNT8 FOSB CDK4 KANK4 NALF2 MEP1A AHR TNFSF9 UPP1 CLDN3 ATP2C2 COL2A1 BEX1 ALPI SERPIND1 IQGAP1 LCN2 MMP2 CCN6 GRIA4 HOXA10 TNFSF12 ADORA2B DSG3 TRIM54 GPR155 TNFRSF11B PLA2G7 CLTRN LTF WASF3 KLK6 HACD1 LCAT NMUR2 KRT7 SKP2 CDH16 TUBAL3 ALDH3A1 ST3GAL1 GSTA3 NHERF1 FOSL1 EFNB2 SYT4 PLEKHS1 UNC93A PPP1R1B CHGB GALR2 GREM2 NPNT CALHM3 TMEM184A GAST SSTR2 CCNA2 CHP2 NEUROD1 CDC25B TRABD2A ASCL2 SERPINA5 A1CF CLDN7 CEACAM7 GDF15 FOXC1 FAM25A FOXD1 DUOXA2 CLDN2 LRP8 RAB37 HOXB7 CHST5 APC CRIP3 KCNK2 F12 SMARCC2 S100A10 DKK1 DUOX1 RGS1 CYP1A1 OSR2 SMARCB1 JPH1 TDRD9 GPA33 MUC5AC KLK12 KRT23 EFEMP1 ABCG5 EDN3 NXF3 PPBP LARP6 ADHFE1 PLIN5 CHRDL2 CEACAM6 CD55 VNN1 GLTPD2 CARNS1 TRPM2 GALNT14 LEFTY1 TSPYL5 REC8 FOLH1 DRD5 PDE1B CDK2 ANPEP EFNB1 HES2 CDX2 LY6D PF4 PGC CCL15 RNF217 KRT16 BCL9 SERPINA4 CPE STUB1 SERPINB5 P4HB MAGEH1 S100A12 DUOX2 SOX2 LRP1 SLC16A2 OLFM4 CAPN9 LYPD6B PLCXD3 CHI3L1 MUC20 STAG2 C16orf89 CHIA SULT2A1 ADH4 C3orf18 NTS RB1 AXIN1 CIMIP1 SI SOSTDC1 FOSL2 ORM1 TIMP4 STAT3 AQP9 GUCA2A NANOS3 CCND1 FBXL13 OVOL1 NPHS1 CCN1 DUOXA1 TCN1 NANOG CFTR KLK1 GKN1 GH1 EPHX4 C17orf78 B3GAT1 PTGER3 FKBP4 HKDC1 ANKRD29 PLAT HSP90AA1 HSPA4L SMARCC1 CCL20 ASS1 MARVELD3 SOX21 AQP2 EEF1A2 LIFR KLK11 TBL1X FOXA1 KLK10 INSL5 ABCC5 TEX11 LIPF ITLN1

Column: Table3.XLSX-Intersection_Targets-Intersection_Targets
Caption: Click here for additional data file
Genes (76): CDC25B DNAJB1 NR3C1 CCNE1 TBL1X EPHB2 CYP1A1 FCGRT PLG FABP2 EDNRA CA9 CCNB1 CREBBP CDH1 SERPIND1 MMP12 PTGER3 FOLH1 NMUR2 DPP4 CCND2 SLC5A1 ADORA2B AHR FABP1 EFNB2 STUB1 LRP1 STAT3 CDKN1B HSP90AA1 PLAT CXCR2 MMP7 FABP3 TSC2 UGT2B7 ALB NGFR KLK1 CA1 CCND1 CDK6 ERBB2 HRG NOS2 EGFR AR PPP5C MMP2 PLA2G2A CFTR ADRB2 CDC37 F2 SERPINE1 CDK4 SORT1 HTR1D TIMP1 EFNB1 CDC6 APOE CDK2 DRD5 RAF1 EP300 FOXA1 HTR2B APC FKBP4 ALDH3A1 MMP3 AHSA1 CCNA1

Column: Table3.XLSX-Intersection_Targets_PPI-node1
Caption: Click here for additional data file
Genes (58): CDK6 DPP4 PLAT CFTR SERPINE1 CDK4 CDK2 F2 STAT3 CYP1A1 CDC25B PLG LRP1 APOE MMP7 MMP3 EFNB2 HSP90AA1 APC AHR CXCR2 DNAJB1 CREBBP CDC6 CA9 AHSA1 FOXA1 CDKN1B HRG NR3C1 MMP12 NGFR ALDH3A1 ALB CDH1 CCND1 EPHB2 PPP5C FABP1 CCNA1 EFNB1 CCNB1 CDC37 FABP2 MMP2 AR EP300 EDNRA ADRB2 CCND2 FKBP4 CCNE1 ERBB2 ADORA2B RAF1 NOS2 EGFR FABP3

Column: Table3.XLSX-Intersection_Targets_PPI-node2
Caption: Click here for additional data file
Genes (64): CDH1 CA1 CDC37 CDC25B SORT1 CA9 RAF1 CDKN1B CCNE1 CDK2 TIMP1 EPHB2 CCNB1 MMP7 MMP12 FABP2 APOE PTGER3 NOS2 NGFR SERPIND1 ERBB2 CXCR2 F2 EP300 CREBBP MMP2 PPP5C LRP1 DNAJB1 DPP4 ALDH3A1 NR3C1 SLC5A1 CYP1A1 TSC2 HRG CDK6 CFTR EDNRA UGT2B7 PLAT SERPINE1 EFNB2 FABP3 STUB1 TBL1X PLA2G2A CCND2 EGFR FOXA1 FKBP4 CDC6 PLG STAT3 CCND1 AR FABP1 CDK4 HSP90AA1 ALB MMP3 FOLH1 FCGRT
